Gene lists read by software from the paper's tables and supplementary files (Rummagene). Names were converted to human gene symbols, whatever the organism studied; row order is not kept.

Genes (5): PARS2, RARS2, SARS2, TARS2, VARS2
Column: Table_2.pdf-3-Unnamed_0
Caption: Key disease presentations associated with biallelic ARS1 and ARS**2**  Click here for additional data file

Genes (35): AARS1, AARS2, CARS1, CARS2, DARS1, DARS2, EARS2, EPRS1, FARS2, GARS1, HARS1, HARS2, IARS1, IARS2, KARS1, LARS1, LARS2, MARS1, MARS2, NARS1, NARS2, PARS2, QARS1, RARS1, RARS2, SARS1, SARS2, TARS1, TARS2, VARS1, VARS2, WARS1, WARS2, YARS1, YARS2
Column: fnins-17-1182874.pdf-0-Gene_s

Paper: PMC10234152
